Paper: PMC5394620
Gene lists read by software from the paper's tables and supplementary files (Rummagene). Names were converted to human gene symbols, whatever the organism studied; row order is not kept.

Column: 13073_2017_425_MOESM4_ESM.xlsx-Table_S2-Unnamed_5
Caption: and a stop-gain mutation in the putative tumour suppressor gene RPS6KA2 [17] (Additional file **4**)  VEP annotation for mutations called using the ITC approach and not by the second best (Mutect2/Novocraft) in AB551 breast cancer sample. (XLSX 143 kb)
Genes (30): ANK3, ATP5PD, CEP85, CTAGE1, CTSS, FOXC1, HEPHL1, IGLL1, KCNT1, KMT2C, LONP1, MRGBP, MUC19, MZT2B, NBPF10, OBSCN, PDCD6IP, PKP2, PNMA5, POLM, POLQ, RPS6KA2, SH3BGRL3, SLC7A13, SMC5, SOHLH1, TFE3, TP53BP2, TUBA3E, ZNF787

Column: 13073_2017_425_MOESM4_ESM.xlsx-Table_S2-Unnamed_6
Genes (29): ANK3, ATP5PD, CEP85, CTAGE1, CTSS, FOXC1, HEPHL1, IGLL1, KCNT1, KMT2C, LONP1, MRGBP, MUC19, MZT2B, OBSCN, PDCD6IP, PKP2, PNMA5, POLM, POLQ, RPS6KA2, SH3BGRL3, SLC7A13, SMC5, SOHLH1, TFE3, TP53BP2, TUBA3E, ZNF787
